Paper: PMC5955152 (part 1 of 2)
Gene lists read by software from the paper's tables and supplementary files (Rummagene). Names were converted to human gene symbols, whatever the organism studied; row order is not kept.

Column: oncotarget-09-21930-s002.xlsx-FLAM76_Subset_unique-to-combo-gene
Caption: 3B. Full differential expression data for each condition is provided as a supplemental file (**Supplementary File 1**)
Genes (2374): POLR3G, IL23R, CCT4, NECAB1, KLF3, CD300LF, ADCK2, DAAM1, IVD, FAM185A, CAMK2N2, PAOX, SLC34A2, PRDX2, LMNTD2, TM4SF5, RORC, TPP1, POLR3F, H2AC14, SEMA3A, PPA1, POLR3K, KLF8, UBE2J1, G2E3, RIOK2, IGF2BP1, NDUFAF1, IDH1, LARS2, PRAG1, HESX1, APOBEC3H, MRPL4, MRPS7, CPAMD8, AK2, CALD1, NIF3L1, IGFBP5, YWHAG, TIMM10, MLST8, DDX28, ZCCHC24, RPP38, MCM6, MANF, IL16, PGAM5, PUS1, NPM2, SEPHS1, TMEM144, GAB2, MREG, SLC46A3, TOR3A, CD3G, ZNF57, CLGN, FBXO22, PRXL2C, RANGAP1, ERBB2, VAMP2, GSPT1, DRC11, GPC6, PIAS3, POP5, SERINC5, TMC5, LAMB3, PIK3C2B, KIF5A, ARHGEF17, TXNDC11, RNF187, PLAU, TYSND1, GPS1, NTRK1, INPPL1, PELI3, SLC25A1, C16orf89, RGL4, PIK3IP1, EXOSC7, TSSK4, CCZ1, GRK6, UBA5, ZFYVE16, JUND, FEN1, SWT1, IGFLR1, RNF2, SLC33A2, GNG12, HBG2, HMGN5, POLR2D, CHD6, CUTC, DNMT3A, BSCL2, GMPPB, SPINT1, NAT10, BAG3, CIMAP1B, CALR, ME2, CCR3, SRSF1, RBM25, NOD1, H3C8, ZDHHC16, RGS12, POLD2, TIMM44, NDUFAF2, MZT2B, TRAF1, SLC35B1, ADCY6, NME2, ZSWIM6, ENO3, PTMA, BMF, GEMIN6, SEMA3B, ABCF1, ZNF513, E2F8, SCUBE1, SMAD9, MRPL15, HLF, AMPD1, ABCA1, XAF1, TRMT1, FHIT, UBE2D4, DYNLT3, CACNB1, DBF4, ALPK2, DNAJB5, SLC16A1, BRINP3, ATAD3A, BCCIP, CHST14, KCNH5, EIF2S1, E2F2, SLC5A6, TSPAN9, SERPINA1, SMTNL1, PA2G4, CEBPB, SELENOS, MRPL46, TBC1D8B, TIFA, PRODH, CCDC120, ADAP2, NUP160, EML4, SLC52A2, PSMA3, TAF6L, NUDCD1, TRANK1, HPGD, CPEB1, SURF2, CCDC117, RNASEH1, DDX51, KLLN, PDCD11, COL4A5, ZNF587B, SRRD, FLNC, GAR1, MPZL3, DNAL4, HLA-E, GIP, TDG, TEX13B, ZNF878, TM7SF2, ZNF835, DHX15, DACT1, PPIH, CSRP3, SSB, DES, WDR74, MIF, COL24A1, LGALSL, ARL4D, LCK, SRSF7, PELP1, MCM2, IRF5, PRF1, MRPS23, TMEM185A, CFHR1, C1QBP, TMCC2, ZDHHC11, TTLL3, TYW1, GINS4, SBK1, TBXAS1, PHF1, DISP1, MACF1, PINX1, IQCH, TSPAN5, TIMCC, ST14, MTERF3, RPP40, SAPCD2, MRPL40, ARVCF, TCEAL7, BAZ1A, GPSM1, LMCD1, GNLY, SLX9, SNRPG, SLC2A12, BMPR1A, C4orf33, SIGLEC9, HERPUD2, HLA-DQA1, TRIM5, HYKK, DDIT3, SLTM, RTL10, SRGN, AP1S2, INTS13, TNFRSF11A, PDCD4, EXOSC4, DUSP1, CACFD1, H2AC25, MGARP, DOT1L, ZNF575, DTD2, MPDU1, DESI1, RANBP1, CCDC34, SCML4, COL9A3, CHAC2, KLK1, GADD45GIP1, ZNF675, UTP14A, MC1R, RNF146, ZSCAN30, ARMC12, DIMT1, NDRG2, BEX3, PTPN6, SYNGR3, MKRN1, SH2D1A, NDUFAF6, UBXN8, RIPOR1, NOL8, PAM16, POLRMT, GFOD1, NEDD4, CSAD, SEC13, PLP2, SYNJ2BP, ACAT1, GGT7, FMO4, PLCD4, DISC1, MBD3L2, ECSIT, LRRC59, COA7, ZNF713, COX18, REX1BD, ALG3, ZNF93, ERF, KIAA1549, FILIP1, ADAM11, LRRC37B, TRAF2, ITIH5, CHRNA1, LUZP1, INTS6L, ACBD3, MCRIP2, GEMIN2, VSIG10L, SEMA6C, RNF215, INSC, FCRLA, FDX2, ARHGAP17, KLHDC7B, ACOT11, ATP7B, BRIP1, PABPC4, ADGRV1, FMNL2, CKB, GOLGA8B, HIP1, NKG7, VCP, SCG5, APRT, SEMA6D, SKI, ZNF485, PMF1, H1-4, ABCF2, BCHE, SIVA1, ZNF35, ALOX5, LINGO1, HTN3, SLC14A2, TXNRD1, TSHZ2, L1TD1, NDC1, POLG2, ERBB4, CASP3, PATL2, COL6A3, UAP1L1, ATP5MF, PREB, TMEM8B, NEO1, FHOD3, ALOX5AP, SLC67A1, CDC25A, TMEM266, ZNF829, POLE3, PSMA7, WASF1, CARD16, CLEC4M, NEDD4L, PRKCE, USP25, ZNF735, MXI1, MRPS12, RIBC1, ANP32E, OAS2, TIMP1, ELL, HYCC2, RAN, TPGS1, ZNF641, CTSS, CENPV, GALE, MMRN1, MRPL37, BOP1, C11orf68, TMEM130, LURAP1L, DLG3, NOL12, PARD3, MICALL2, BPI, DUSP18, PAGE3, IKBIP, CNOT9, MCCC2, ACTL10, SLC25A24, MARK4, SRGAP1, CCDC85B, COA4, ATL3, MMACHC, BNIP3L, ZNF721, FLVCR1, TMEM223, BRCC3, HSH2D, POLR3B, GPD2, ZNF10, QTRT2, EMC1, RTN2, HNRNPM, SNCG, RRP9, ABHD2, DDX3Y, ADAM23, MARCHF9, IFITM2, FKBP1B, SPATA7, HAT1, LYRM7, ANTKMT, AK4, DYRK2, SLC25A19, DHX58, IQCK, MGLL, NARF, BBS2, MAPK3, RIT1, TRIM36, H2AJ, HTR3C, SLC9A5, LTB, C5, DENND2B, APEX1, DPF1, MICAL1, PDIK1L, MTHFD1, C1QTNF6, BAG1, MAML2, TFPI, ARMC6, FHIP2B, NDNF, ZNF862, CD320, FOXD1, RLIG1, ANK1, CCDC51, NDUFC2, NUDT15, PKMYT1, PPIG, CD300LG, TMEM178A, LRWD1, NFATC4, LMBR1L, CATSPERD, POLE2, CDC37L1, ACSF2, RRP1, UBA7, FCHSD1, MED26, FAM174C, KLF5, MRPL11, PAK1IP1, PDGFA, AK7, GOLGA3, R3HDM2, LAIR2, SRD5A3, SLC25A21, ATP5MC1, LDHD, SEH1L, ZNF598, NT5C3A, PSMB6, TRIM63, THOC3, H2AC21, CAPN2, ATAD3B, RPS19BP1, PPAT, MPHOSPH10, TRUB2, COPS6, ANO9, DKC1, MTIF2, ADSS1, TMEM154, ANKRD7, RNASEL, CCT6A, PRDX3, JAZF1, ANKRD50, MAPK8IP1, SULT1C2, MRM3, COPE, DYRK1B, MAPK13, YBX1, DCAF5, CLEC2L, CXXC4, PTGDR2, AKT1, GDA, ATF3, GLB1L, RRS1, NDUFAF8, EFNA4, BMAL1, ENTR1, SUV39H2, DCPS, SALL2, TMEM100, TTC27, SHANK2, ADRM1, ATP2A2, PDF, AVPR2, ANAPC5, CLCA1, H2AC13, MAD2L1, TMEM127, HASPIN, ATP5F1A, IRF9, RAP2A, PFDN6, MYCL, TRAF4, GDF11, ALPP, STIP1, MEX3B, TAT, GSS, TXNL4A, ACTN3, CCNG2, RAB40B, LYAR, SLC27A1, CMTM7, CDKL5, KRI1, WDCP, AMFR, EARS2, PNPLA2, PSMD7, DPP7, MAK16, NAA38, PPP2R5B, ACSS3, APBB3, KARS1, H3C6, EXOSC3, SCN2A, AANAT, PM20D2, IFI27L2, ZNHIT2, SOD1, HSD17B10, BMP8B, GTPBP4, POLD1, RGS14, CPT1B, MLKL, PSMD12, SNX33, MAP3K1, SMIM14, SIDT1, GTF3A, ISL2, AIRIM, ZNF511, GNB5, STAT2, PWP2, NRBP2, YARS1, BMP2K, SPIDR, CHORDC1, ATP2B4, MMD, CCDC126, IMP4, PLCD3, ACTR5, TNFRSF10A, C5orf58, KCNA2, NHERF1, KIFC2, TIMM13, DLG2, ZP2, MGA, MRPL36, MRPL3, HGSNAT, ZBP1, NDUFB8, CCDC163, GNAT2, KIF20B, P2RX1, TREX1, HBP1, JRK, DPAGT1, NUP43, IGSF11, CCDC134, PHC1, SGMS2, PRSS54, HCFC1R1, JAM3, NTHL1, GPATCH4, TTC28, GPX1, COL4A4, KANK3, YARS2, HNRNPAB, ALG1, SOX12, THSD7A, PECAM1, PRR22, PPP2R3C, TCEAL8, CDC6, DNM1, KCNE3, RHPN1, KLHDC8B, NFATC3, PARP14, TP53INP2, DRG1, SEC16B, ABAT, PALS1, CSTA, SC5D, TIAM2, CACNB3, FAM117A, ABCA5, TLE6, MRPL35, KNOP1, RELB, PROX1, XYLT2, PRMT1, TMEM72, S100A16, DPPA2, FBXO39, CBLB, RAB11FIP4, RUVBL1, JUNB, CCNL2, CRTC3, SYNCRIP, MSL2, NDST1, ISOC2, FASTKD4, SHCBP1, NASP, DHX37, PPP2R1B, ATP5IF1, BOLA1, MAPK8IP3, EIF1AX, PTCD3, PET117, JPT1, SAMTOR, B3GALT6, TBCB, TSC22D4, EIF5, C3orf18, HSP90B1, RANBP2, CC2D2A, MRPL16, DEPDC1, PRPF40B, LTB4R2, MTURN, RPF2, MXRA8, SURF6, ALG5, GIGYF1, CORO1C, HSPD1, ATP13A3, EBNA1BP2, SMAD6, TUBB3, LTBP1, DCXR, SAMD13, DTX3, NME1, COL9A1, ADAMTS13, RDH8, LGSN, CENPN, FXN, PRPF4, DCUN1D5, TMPRSS3, PSMA4, OIP5, ACOT9, RASGEF1C, PLEKHM2, GRWD1, ATN1, KIF14, SNRK, JMJD4, TOM1, FAR1, ASPM, PREX1, EPOP, TLE2, ADA, TCFL5, METTL2A, CHKB, PARP8, CD81, TAB2, APOD, FAM133B, MTAP, DECR2, RAD1, NELL2, TCP11L2, NCAPH, STAT1, UTP15, ANGPTL2, SLC45A4, MIXL1, IFNAR2, NCLN, PLIN2, GNL3L, APOBEC3G, DCAF4L2, CCT6B, APBA2, SCNN1D, PLCB3, IPO11, NUP85, RIMKLA, LSM3, HOMER2, EYA2, RPL7L1, NKRF, ADAM10, CEP43, TCF19, HACE1, PSMD11, ZBTB11, ZNF460, ECRG4, YPEL5, SUPV3L1, GNL3, ATR, RBM26, HAUS8, IL32, MON1A, SLC16A6, SSX3, ADAM28, SERPINB6, MTHFD2, ADAM2, FKBP5, PUS7L, TMSB15B, SSR3, H6PD, TIMM50, CANX, MMAB, PHYHD1, IFIH1, SPRED1, RRP12, COQ8A, CELF6, MYO1C, LRRC58, KLHL13, CCNA2, EIF4EBP1, ADSL, GAGE12J, KLC4, PRR5L, ITGAE, NDUFS7, APOLD1, CARF, ORC5, GINS1, ALKBH2, TCERG1, BMP1, SEPTIN10, SYBU, AVP, TSFM, TCOF1, SACM1L, EGLN3, DGKQ, EIF2B4, CALHM3, ADCY9, TRMU, CCL5, SPON2, NR1D2, GNPNAT1, PTPRR, CMIP, UTS2R, GCNT1, CALCOCO1, TAF13, BORCS5, ADORA2A, PGPEP1L, SLIRP, POLR1A, MYL2, FBXO48, ZNF200, WDTC1, LIN9, ZNF180, F12, NOL10, GRIK4, G3BP1, TIMM8A, LGALS3BP, KLHL21, PDE12, HSD17B11, NBEAL2, HDGF, PEA15, SDE2, ARHGAP27, RTL8A, ZNF761, ATG2A, SPATA21, MCRS1, PYCR3, CTSK, CRYAB, RBCK1, LDB1, RNASE4, PDE8A, PCDH15, MAGED2, TMEM200A, HSPA5, CHCHD6, PRDX1, ANKHD1, SACK1H, POP1, LIPC, ORAI3, GLMP, HGFAC, DHODH, WFDC1, IMMT, ZFP1, WBP1, COL4A6, RBMS2, URB2, PLTP, TONSL, TRIM62, GNG10, CITED2, ZNF593, STXBP1, UBE2E2, CCT5, TMEM44, FKBP10, DNAH7, CCT8, GTPBP2, ARMCX6, KAZN, CHRNA7, FERMT1, TINAGL1, GRIK5, SIRPA, FAM180A, ADCY7, KATNB1, CYTH2, OSBPL5, GASK1B, PHF21A, FBXL17, FAM167A, ZNF778, USP54, LHFPL6, BAG2, RECK, CGA, LTBP3, ZNF627, JAKMIP2, IFTAP, SLC25A33, DNPH1, TMED1, DPYSL2, THOC6, TBL3, PCYOX1L, RFC4, C14orf93, ZNF630, CYB5D1, YPEL1, B3GAT3, AOC3, MADD, GOLGA8A, NCAN, ZBTB7B, ADHFE1, HSPH1, BRCA1, RNH1, PSMC2, WDR77, ME3, CNPY2, SUV39H1, GGCT, PFDN2, ZNF79, PRICKLE4, EFHC1, GDPD3, SATB1, DBN1, PUM3, PLXDC2, HYPK, NEB, TRAM2, CD274, ULK4, ATG16L2, PIWIL2, MTARC1, RAC3, RIOX1, ENTPD7, MRPL58, DERL3, P2RX7, NMRK2, CFTR, SOCS2, NUFIP1, ANKRD6, NFKBID, SHISA5, MALSU1, CDC25B, DNLZ, OTUD4, RABEPK, TXNIP, HECA, ALG14, DLAT, AK9, PRR11, SRM, NOP16, PLEC, ENDOG, WNT6, SPTY2D1, PACS2, SELENON, SP100, TLCD3B, NUP35, PPP1R14B, BBC3, DCTPP1, HOMEZ, KLF13, POLR1C, TNFAIP6, NARS2, GDPD1, SNRPD1, S100A11, PDK2, CTU2, AKT3, IFT70A, TXLNB, TOMM5, CDON, ARHGEF25, TLR1, LRRC49, STARD4, DDX55, HAGHL, ACER1, DDX31, DYNLL2, TXLNG, NEK6, ZFP82, MAP2K6, CLC, MLEC, TDRD5, RAB8B, SCMH1, CASP10, SDF4, SLC9A9, TTLL12, BID, TUBB4A, TSNARE1, ZFYVE1, DLGAP4, CD22, USHBP1, MRPL52, AZIN1, UTP4, ALDH16A1, KIFC3, H2BC17, NAA15, FIG4, GLRX, RLN2, CGAS, ARAP1, ZNF362, RIPK2, AUH, AHCY, ADARB1, KDELR2, RAB17, TIGIT, TIMM23, GDI2, UTS2B, NATD1, ZNF124, VMA21, BCAS1, MAPK12, APBB1IP, PRELID1, SRPRB, PFN2, ZC3H15, TRA2B, TMEM45B, DUS1L, FAM193B, ZNRD2, AGRN, H4C5, SDHAF3, DOCK7, AP1S3, TOM1L2, CDR2, PDSS1, TXNDC5, PYGL, ZNF142, CRYBB1, NDUFB7, EHF, TPP2, SLC29A3, EID2, CELSR2, DDX49, SNTA1, GABRG2, CEACAM5, HSPBP1, KBTBD6, NDUFC1, RMDN3, IKZF2, TRIM65, REPS2, CCNE2, PGGHG, DCST2, MIPOL1, PTCH2, NOP2, HM13, TEAD4, THRA, COL5A3, BATF3, CKLF-CMTM1, CLPTM1L, PIM3, RTBDN, PRXL2B, DNAJC7, EIF5A, STAT6, CCDC47, BDP1, PBDC1, ETV5, SLC4A4, AMIGO3, DCAF13, LMO2, LAS1L, DTNB, CWF19L1, NRTN, ZNF395, WDR43, BAZ2B, DHX34, NAPA, SBDS, SSRP1, SLF1, GSTM2, CSMD1, PAX8, TSC22D3, TRMT10C, LAMA3, TAF9B, SNX30, PDE4B, HOXC11, ESF1, NIN, CCT7, MAST4, KLF10, GRM3, MAP1B, KCTD12, ULK1, CCDC77, WDR75, HSP90AA1, SYT5, CYCS, ENGASE, GRPEL1, UPF1, PPAN, EIF4E, MGAT4B, ZNF544, TRIB3, MSR1, HECTD2, TMEM126A, CNTNAP4, RBMX, GOLT1B, FAM50B, ZBTB4, MRPL38, MISO1, PYCARD, CIP2A, TLE5, C11orf65, FCGR2C, SPAG1, NFIX, BCAM, CLDN12, SCLY, UBE2L6, MAN1A1, PLEKHN1, F8, UROC1, NUBP2, HTR1D, LIN7C, PFKP, ZNF724, SRP68, ATRN, GCSH, LAMB2, RAPGEF2, ZNF32, NRSN2, RWDD2A, MAT2A, FAM227B, RASL11A, TCEAL5, RASSF2, ITIH4, LRCH2, PMEL, GPN1, EIF2S2, FNDC3B, COL9A2, REXO4, CLSTN3, RBM11, PHC2, RNF126, IFITM1, SNX10, GRAMD2B, TMEM145, IGFBP6, C12orf42, NT5M, HAUS7, CRAT, IL6ST, MRM1, OSCAR, CYP2S1, OAS3, PPIL1, CTSF, CORO1B, CDH24, TRIM3, ZNF358, ZNF776, SRSF3, ASTN2, MRPS34, YIF1B, IL21R, MAOA, DPPA3, SLC8A1, TAMM41, MRPL32, HECW2, PKD2, PCOLCE, AKAP7, FDXACB1, PRDM9, ATAD2, BEND6, GPM6B, UPK3A, ODAD4, IRF7, SLC35F2, CFD, TFB2M, OSBPL10, ABHD16B, CCNJ, PPP1R14D, MYOM2, BCAS3, PCBP4, GIPR, CHCHD2, CISD2, PTRH1, NUP188, TUSC2, NMT1, CHLSN, MYO1F, SUCLA2, KEAP1, NHSL1, ADAMTS20, MCAM, YJEFN3, TLR6, QTGAL, GM2A, TYROBP, PDCD5, CAMK2G, EGFR, POLR2G, PPIF, ELL2, SEPTIN7, GJC3, ALKBH8, KLHL32, C2, EXOC3L2, ZNF711, C8G, EIF2B3, ING5, HDAC9, YDJC, ZNF714, MAP4K3, GABRG1, ITPRIPL1, ANAPC7, TMEM132B, VAMP5, NANS, ZNF555, ITGA7, AGPAT4, TRERF1, ZNF341, RBFOX1, TTC22, RRP36, PM20D1, AVPI1, EIF4G1, TMEM219, PLCB2, L3MBTL2, SLC13A4, BRIX1, POPDC3, EIF5B, RUNX1, TEAD3, TBX15, KREMEN1, ANXA2R, UTP18, DDX47, TGFB2, DTX3L, SAFB, TGDS, STOML2, SCFD1, TAF5, APPL2, RAB27A, JAK1, ZNF823, SNRPA, PTGES3, FAM89A, ZC3H6, ORC1, HNRNPC, RAG1, NOC4L, SPOUT1, USP35, BDKRB1, APBB1, LYL1, NANP, ZNF696, CHRD, DNM3, LIPA, SHLD2, LRRC39, BCAT1, OGG1, PRSS36, ZNF526, OR51B4, KRCC1, SRPK1, FUT8, TMEM94, SSR1, KIAA1586, FEM1A, IPO4, EME2, CASKIN2, H1-5, FOXN4, MIS18A, TLR8, MIX23, TBX3, MTMR11, IRAK1, MCM10, MSRB3, GPC2, CAPN3, SMARCB1, PNRC1, SCFD2, DNAJC3, TEDC2, MEX3C, MRPS24, PMM2, STK31, WDR12, BBS12, PSMD13, SMC4, SLC37A3, CTIF, PIGC, CDC14B, TRAM1, STAT5B, POMZP3, PIGR, UNC93B1, GCDH, SPAG5, RAB11FIP5, PDXK, SHROOM3, MX1, TMA16, LARP4, CCDC50, KDM5B, CD79A, YRDC, UCHL5, STX7, TOMM70, NAB2, SPINK5, LDB3, DNAJB11, PSMA2, PSMB5, AMY2B, PSMG4, STPG3, SUN3, TPX2, UGCG, EXOC6B, TTLL1, NHP2, CBY1, C1orf198, AMT, TRUB1, C1orf115, MRPL24, ZFP90, NOC2L, ZZEF1, TMPO, NRROS, TMEM140, INTS8, SLC20A2, PSCA, AIMP2, RETREG1, INO80, DNAJA3, LAMA2, RAB5IF, FARSB, RADX, RUMY2, EBPL, GLS, VNN1, NUP155, ALS2, TIMM17A, GTF3C4, CCDC124, HMBS, ZNF100, FAM9A, RPUSD2, CTTNBP2NL, PEBP1, GABARAP, ZC2HC1A, LMO3, LYG2, FARSA, NFKBIB, BZW2, SLC39A13, APH1B, COA3, EEF2KMT, TAP1, ZNF584, KLHDC4, CCT3, TCEA2, HFE, CAV2, CHRAC1, FGFBP2, MYOC, HLA-A, INSM2, MRGPRX2, PBXIP1, KLHL24, UTP11, SLC1A7, DSCC1, WDFY2, PSPH, GLRX2, NOP14, NUS1, TOMM40, TNFRSF14, MIMS2, CCT2, DOHH, CISD3, PTRH2, TMEM160, LCOR, TSLIG3A, FCGR2B, CTU1, PSMG1, PPP1R21, GAA, ADPRM, WFDC3, STX16, HEATR1, SPATS2L, SOD2, GTPBP3, EMG1, DDIAS, ZNFX1, PIGW, CRLS1, CA14, GABRA3, ZNF277, TMEM126B, CACTIN, VEZF1, REL, MAGEB3, C17orf100, TBX6, FXYD5, HOGA1, RRP15, NOL11, SMG9, CCDC86, HOXB6, ABTB2, FKBP1A, CARS2, SIGLEC10, PCID2, KCNA3, MRPL50, H2BC21, CCDC125, SHOX2, CHEK2, RPL26L1, FTSJ1, TFAM, ATAD5, ZNG1B, TRAP1, TOE1, PBX2, TUBD1, NOB1, FOXO4, WDR3, TIMM8B, PSMD5, RPL31, PHF2, CASK, SLC25A22, TMC8, TMC7, HOXD4, ACSL3, SLFN12L, NAV2, SP140L, MRTO4, MT4, PDIA4, MAGEB16, DPH2, PCGF2, MEAK7, ADA2, ARSA, OAS1, VPS9D1, MYDGF, NRL, SLC12A4, FUBP1, KHNYN, RTL8C, RCC1, HNRNPA2B1, GRHL1, HIPK2, SPI1, TIE1, MYRF, H1-3, MIEF2, GLI1, LMO7, CPVL, EIF2AK2, ZMPSTE24, NFKBIL1, DNAAF5, FASTKD3, RYBP, SLC9A3, KIF3C, APOB, CARMIL3, PLEKHM3, ANKRD39, PSMB2, BSPRY, PUF60, LLGL1, LETM2, BUB1B, RNF130, TTI2, GNA15, FAM221A, MRPL55, PML, GXYLT2, NOL6, IFI35, AIF1L, ODAD1, INTS7, HMMR, EPB41L5, CADPS, PLPPR2, MRPS25, UNG, DDX20, DDX18, CXorf58, TSEN2, ADM5, TRIOBP, NLGN2, HSD17B14, FCER2, MDFI, MPV17L2, TOMM34, HDAC11, C2orf78, NRIP1, VPS37B, CPEB2, USP7, GAB3, ECE2, AFM, RSL1D1, NLGN4X, TBCE, PSPN, IDUA, CYB5R2, LGMN, WDR18, ARPC5L, UCK2, MRPL23, PMCH, NDRG1, CSRP1, RGL2, AURKAIP1, LRCH4, TRIM6, SCTR, TYW1B, C1R, SEC11C, RAB5B, SFXN4, FUNDC2, VDAC3, SACS, SLC25A10, SELENOI, ALDH3B1, DPP3, DAZAP1, SDC3, SGCG, NOL9, PTPRJ, AMD1, TYW3, PRPF38B, PILRA, TMPRSS11B, ARHGEF10L, CLEC17A, SLC28A2, CAPN15, ATP13A2, RAD9A, MAP3K8, TESK1, NR4A1, MCM4, KLF11, TPD52L1, APOO, PRMT5, COPS3, ITGA5, PNO1, MAGEC3, CABLES2, IFFO2, ESCO2, ATP6V0A2, ANTXR2, SYNPO2L, ASB15, THBS4, METTL2B, NOP58, PRMT3, CCNC, PSMD2, XBP1, ZNF562, PTK7, CERK, WNT11, FURIN, CHEK1, AGO4, POLR1F, XKR9, HABP4, HYOU1, SPARCL1, LIME1, ZNF550, TMEM63B, RIMS2, RHOBTB2, ZMYND12, XKRX, NOXA1, DNTTIP2, BSND, GART, CEP250, EXOSC5, CHD3, NMT2, UQCC2, PARD6A, TMCC3, METTL1, AUNIP, PIM2, DUSP3, ZNF232, LAMC1, DUS2, PLD6, CLSPN, CTPS1, BRI3BP, ARL8A, XRCC6, TRMT61A, NIP7, TXNDC15, COA8, ZNF749, DDX10, NOL7, HOXC4, WDR4, NEURL1, MCTP1, ZNF396, LSM7, PRPS2, ARHGEF6, BOLA3, ENG, GEMIN4, TRIP13, ILF2, HLCS, GPC1, MBD6, VWDE, FBXO5, AP1G2, IL23A, USP5, CLIP2, NME3, SLC25A32, SLFN12, PHF5A, DEUP1, THAP7, ADORA1, OR51E2, EPB41L4A, HNMT, ARG2, ZNF514, UPF2, TRPM8, DDX46, OTUD1, GLCE, GPN3, CHST7, MTFP1, FZD2, GRPEL2, MCAT, PHETA1, FANCM, RPUSD4, CHCHD4, CALHM5, MST1, GRINA, CMSS1, NIFK, RPN1, PTP4A3, ITGAM, ODC1, PIP5KL1, SLC1A3, SLC39A4, VKORC1L1, HSD17B8, TMCO4, EXOSC2, TIGD5, PSMD14, UROS, CDK6, PLD1, UVRAG, MAPK6, RARG, SMIM29, RUBCNL, CHN2, FYN, SDF2L1, MYT1L, RRN3, SLC25A23, AARD, KCNC4, FGFRL1, CHRFAM7A, IL17RA, CASP5, GMIP, BCAR1, DOCK9, FOXH1, CSE1L, HSPA4L, RGL3, AQP3, TMEM208, GATC, MTTP, PSMB7, GRN, DCP2, PDIA5, OR51E1, RERG, ADAMTS3, OSBPL1A, NDUFS6, SLC30A4, IL6, HEXA, TRIP10, RBM14, MYL5, CLINT1, PLSCR1, NAF1, ITGA9, ALOX15B, KNSTRN, PHF19, KIAA0586, ZFHX3, ARHGAP35, PSMD1, FABP5, PCSK4, SORD, SLC1A5, SLC27A2, VARS1, CIITA, ZNF304, KCTD11, SPAG16, TSR1, NUDT5, DPCD, BCL2L1, MDM2, SSBP1, PPM1J, UAP1, PLK3, MYOM3, IFT80, CTNNBIP1, MKI67, PON1, POLQ, SPATA20, MRPL51, IL15RA, FAM174B, ZNF763, DDI2, SLC44A5, KLHL11, GPATCH1, TNFRSF19, HNRNPH1, TAS1R3, KTI12, WDR5B, HPCAL1, LDLRAD4, USE1, VSIG2, DMXL2, HSPE1, ISLR, LRR1, AHCTF1, SOST, PCNT, QKI, AP4B1, DYNC1I1, DTL, DUS3L, GSTO2, ASAH1, BACH2, SLC38A5, LRIG1, KCNN2, CLTCL1, ZSWIM8, CSTF3, TRIM29, SPACA9, PHB1, PRPH, PSMD3, GAS2L3, DARS2, BRD3, PSMA6, RIOX2, ZNF626, NUP58, RRBP1, HOXB3, UBL4A, TCP1, PSMB3, ELAPOR2, PRKAR1B, UBR4, MXD4, PSME4, BCAN, MUC15, CD300C, CCDC88B, GDPD5, MBTPS1, ZNF140, DOCK6, PINK1, EEIG2, ATF7IP, UTP6, LETM1, MYBBP1A, CREB3L3, ZNF83, PGP, MTHFD1L, ACCS, BAIAP2L1, PISD, LRP11, APOBEC3F, SCO2, TIMM21, CFAP263, SLC5A11, RNF43, ATP2B1, PROM1, EXD3, ZNF583, NELFCD, MEGF9, RRAGC, DOK5, PARP3, TMEM41A, TPRG1L, PDZD7, B4GALT3, SNRPB, ROMO1, PRSS38, CCDC138, AARSD1, TRIM34, PRELID2, WNK4, SLC30A5, NSUN2, SPCS2, CXCR5, PGF, ELAC2, PLCD1, BBIP1, IQGAP3, MPHOSPH6, PROCR, PLD2, DNAJC2, CACYBP, TEX22, TFRC, CNNM4, YPEL2, BST1, EIF3B, SAT2, TP53INP1, AIFM1, SMCHD1, UQCC3, GNL2, PDLIM7, XRCC2, POLR1G, RAD54B, AHSA1, SYT7, UQCC5, STS, MZT1, CSH2, SLC37A2, UMPS, CLDND1, NDUFAB1, MYCBP, TRIM55, TRIM69, BACC1, SMARCD3, CNTN5, SF3B3, RBM19, CCS, PNP, BIN1, LEFTY2, NUCLEOLIN, DONSON, IFRD2, DIRAS3, SEC31B, DLG5, CKLF, PRKG1, THBS3, OTUD6B, NR1H3, TMEM98, CRYBA4, PARPBP, DPEP2, SRFBP1, TMEM106B, PTPN9, NUP107, NPM3, RP9, CBX7, STK32C, VARS2, MEF2A, SASS6, ARMC9, UNC119, PDCD2L, CRYL1, CCDC43, NOXO1, SNU13, C8orf58, TRIT1, MAGEF1, SYNE3, TRA2A, JTB, ETF1, HDAC5, GFUS, TXNRD2, SFXN2, PLAUR, CREBRF, MRPL12, GFI1B, SMS, SPPL2A, BRI3, GLIPR1, EEIG1, ABCE1, ANKFN1, DNMT3B, IP6K2, MROH6, PLEKHA5, SNX32, NEK11, CDC42SE2, BCR, SLC1A4, ZNF420, PSEN2, PAPLN, DGKA, MYLK, CCDC191, CTDSP2, B4GALT2, BYSL, ABCD2, MOSPD3, ABCB6, BRF2, GRHL3, SMARCA4, PHB2, H2BC15, SDC1, BUD23, SAR1B, ZNF613, TBC1D9B, NCAM1, NOP56, DOCK3, MGAT2, MRPL48, SCML1, FMNL3, CHMP1B, REXO2, DDX54, KHK, AATF, EFEMP2, PXYLP1, ACSBG1, NOS1AP, RAD51, LTBP4, GPATCH11, SLC19A1, ENPP3, TSLP, TPST2, EIF3J, ZNF517, FOXP4, UBIAD1, FBLIM1, RPA2, ALG8, PPP1R13B, LAMB1, MTREX, BTG1, HELLS, RRAS, ZNF821, SNRPA1

Column: oncotarget-09-21930-s003.xlsx-FLAM76_5_5day_20nM_Pan-list_of_genes_used_for_enrichment
Caption: expression measurements and have included catalogs of all significant (p < 0.05) hits returned (**Supplementary Files 2**)
Genes (11): TNFSF9, ID2, CD28, AGT, HMOX1, CYP2J2, ROBO3, DOK2, C3AR1, CCL3L3, GRK4

Column: oncotarget-09-21930-s004.xlsx-FLAM76_4day_5uM_EPZ-6438-Upstream_Regulator
Genes (370): TCF7L2, MAPK9, NOX4, JUN, ATM, KMT5B, EGR1, KITLG, IL11, STAT5A, HDAC5, THY1, TREM1, CXCL8, CD24, TBXT, CEBPA, SMARCA1, DDX17, STAT1, NFKB2, CIP2A, E2F1, IGF1, TAL1, ESR2, LEF1, NUMB, PNPT1, IFNG, BRD2, PPP2R5B, CSF3, PEBP4, MITF, TLR3, SREBF1, NEDD9, TARDBP, HNF4A, SYK, CLCA2, FOXP1, SOX11, IL2RA, CTNNB1, KDM8, RBCK1, TP53, EZH2, LIPE, TWIST1, ERBB2, PTP4A3, MDM4, ITGB1, PRKACB, SAFB, IRF8, RELA, HAVCR2, AR, PCDH11Y, BMP4, CLTC, PTEN, GATA1, NOTCH1, PRDM1, SELPLG, BCL6, CCN2, DNAJB4, CALCR, RNF20, SUPT16H, HNRNPA1, CLDN7, AREG, NR3C1, TAF6, APC, MAP3K7, SREBF2, SATB1, RAD9A, SMARCD3, SMAD3, MEMO1, ZFP36, IFNB1, NR1D1, IL6, SOAT1, TFAP2B, JUND, IRF4, TP73, IL7R, HIF3A, DYSF, NPAT, FCGR2B, TGFB3, CCL3, HSD11B1, MAP2K1, PAF1, DICER1, HTATIP2, WWTR1, STAT6, ANXA1, MYC, C3, COL2A1, INHBA, TAB1, ISG15, CCND3, LCK, MAPK1, OGA, ADORA2A, PRMT6, EBI3, PGR, ITGAL, FGF7, GAPDH, RASSF1, DCAF1, EHMT2, CCN1, BRAF, BRD7, NFKB1, DAB2IP, SMO, SHC1, CTSB, SPI1, RNF216, NGF, LIMA1, HOXD10, ZBED6, IL5, TCF4, PELP1, PPP1R13L, FOXO1, SBDS, MS4A1, SYVN1, CSF2, IL12B, JUNB, IRF1, CYP19A1, MAP3K14, TFRC, MED1, RELB, PBX1, CRP, ESR1, PRLR, MIA, BRD4, KLF9, RB1CC1, DNAJB6, SP1, RUNX1, MMP2, KRAS, ERBB3, PIM1, MYB, SIN3B, BCOR, SPDEF, SMARCA4, SSRP1, TNFRSF8, HSPA5, NCOA6, IFNA17, DDX5, MNT, IFNL4, CD40, KDM3A, MSI2, EZR, CDK5, KLF17, RARB, IFNL1, OTUB1, PLAUR, COMMD1, RNF2, USF1, IL17D, CYBA, EIF2AK2, CDC73, HDAC4, NFIL3, UPF2, PPRC1, IFNA2, CD46, MAP2K6, GLI1, SFN, EPAS1, WT1, RET, DNMT3B, PRL, TNF, NET1, MAVS, PNN, NEUROG1, TGFB1, TGFB2, PRKCE, SMC3, POU5F1, CD40LG, PDLIM2, PLAA, STAT3, USP18, BAG1, SCD, YAP1, IFNAR2, TRIB3, BCAS2, BTK, IRF3, ALOX5, CRTC2, MET, DDB1, KDM1A, FGFR3, A2M, NLRC5, GTF2I, LTF, COL18A1, RARA, SIN3A, CBX5, GRK2, TNFSF10, PADI4, SNAI2, ARID3B, PRDM5, GPER1, IL2, MYOC, ICAM1, HDAC3, ERG, GNA12, ZNF148, BARX2, SPP1, HGF, IL4, IKZF3, MMP9, TSC22D3, KLF5, LOXL2, HIF1A, VHL, FOXO3, CDK9, ELK1, TLR7, NR4A2, TFAP2C, HNRNPA2B1, FOXA1, BCL11B, FANCC, POU2F2, CEACAM1, TRIM29, PRKCD, PLSCR1, PRKCA, BACH1, HSF1, SNAI1, STAT2, PPP2CA, EGFR, RPS6KA3, SEL1L, IRF9, F7, NPSR1, GDF15, MAX, TRPC1, RBPJ, REL, HDAC1, CTR9, KLF1, NCF1, CSF1R, CHEK1, NCR3, E2F3, KDM5B, CDK8, NFYA, TGM2, KIT, PTPRR, MUCL1, SOCS1, NUPR1, ATF4, CNOT7, CCL5, SP3, ERN1, CBFA2T3, FOS, SOD2, NFAT5, IL13, TP63, ZAP70, NUMBL, POLDIP3, IL3, TLR9, CARM1, TERT, CCN5, FOXD3, CLU, MSR1, PDX1, MAPK14, SMARCB1, SOCS3, VIPAS39, PKM, IL1RN, IFI16, JAG1, PURA, CFLAR, SND1, PPP5C, PPP2R2A
